Paper: PMC9509351 (part 1 of 3)
Source: Rummagene, which extracts columns of genes from supplementary tables. Genes are given as human symbols even where the study used another organism, and not in the table's order.

Column: 41597_2022_1681_MOESM6_ESM.xlsx-New_analysis_amplification_peak-genes_in_wide_peak
Caption: related genes and highlighted different loci between the old and new analyses (Supplementary Table **6**)  Table S6
Genes (31): AANAT ACTN2 ALDH1A3 ANKRD11 AP1S1 ARHGAP8 ARNT ATP5F1C CABP2 CDH4 CDKAL1 COL4A1 DNAH5 DNMT1 ECT2 EGFR EXT1 FBLN2 FGFR1 FGFR2 HCRTR2 KDR LCN1 MTRES1 MYB MYC NFIB NINJ2 NOTCH2 PDHX PEX13

Column: 41597_2022_1681_MOESM6_ESM.xlsx-New_analysis_amplification_peak-Unnamed_3
Caption: related genes and highlighted different loci between the old and new analyses (Supplementary Table **6**)  Table S6
Genes (23): ACOX1 ADAM30 ADSS2 APIP BAG4 COL4A2 CTSK CUX1 GDI2 GHSR HAS2 IGF1R KIT LAMA5 LANCL2 PAEP PPARG PRR5 QRSL1 RAD52 REL TINAG TRIO

Column: 41597_2022_1681_MOESM6_ESM.xlsx-New_analysis_amplification_peak-Unnamed_4
Caption: related genes and highlighted different loci between the old and new analyses (Supplementary Table **6**)  Table S6
Genes (18): BIRC5 CHML CTSS DDHD2 HMGCLL1 IL2RA ING1 KDM5A MEF2A MUC3A OTULINL PDGFRA PDSS2 PPP1R26 PSMA7 RAF1 TNFSF10 VRK2

Column: 41597_2022_1681_MOESM6_ESM.xlsx-New_analysis_amplification_peak-Unnamed_5
Caption: related genes and highlighted different loci between the old and new analyses (Supplementary Table **6**)  Table S6
Genes (20): ANKH BEND3 CDK3 CLOCK ECM1 IL15RA IRS2 LYST MLIP NLGN1 NSD3 PCSK6 PRR5-ARHGAP8 RPL32 SERPINE1 SLC6A12 TAF4 TNFRSF11B UBAC1 XPO1

Column: 41597_2022_1681_MOESM6_ESM.xlsx-New_analysis_amplification_peak-Unnamed_6
Caption: related genes and highlighted different loci between the old and new analyses (Supplementary Table **6**)  Table S6
Genes (19): ARHGEF7 CEP135 CHRM3 ENPP2 ENSA EVPL ITIH2 NCEH1 OLFM1 OSBPL2 OTULIN PLPP5 RTN4IP1 SACK1B SLC6A13 SNRPA1 USP34 VGF WNT7A

Column: 41597_2022_1681_MOESM6_ESM.xlsx-New_analysis_amplification_peak-Unnamed_7
Caption: related genes and highlighted different loci between the old and new analyses (Supplementary Table **6**)  Table S6
Genes (17): ADRM1 CCT4 ERC1 FDXR FH FNDC3B GFRAL IQSEC1 LETM2 MCL1 MYO16 NMU NR2F2 OBP2A PFKFB3 PLOD3 RAD21

Column: 41597_2022_1681_MOESM6_ESM.xlsx-New_analysis_amplification_peak-Unnamed_8
Caption: related genes and highlighted different loci between the old and new analyses (Supplementary Table **6**)  Table S6
Genes (15): ANKRD10 B3GNT2 CAND2 CD24 CHIC2 FOXJ1 GNG4 HRH3 MRPS2 MUC12 PRKCQ PRPF3 SNTB1 SPATA16 WNK1

Column: 41597_2022_1681_MOESM6_ESM.xlsx-New_analysis_amplification_peak-Unnamed_9
Caption: related genes and highlighted different loci between the old and new analyses (Supplementary Table **6**)  Table S6
Genes (15): BCL11A CCDC77 CHSY1 EXOC1 GAA HNRNPU KCNT1 KIN NAALADL2 NUP210 RAB20 SETDB1 SS18L1 TAF2 ZNHIT1

Column: 41597_2022_1681_MOESM6_ESM.xlsx-New_analysis_amplification_peak-Unnamed_10
Caption: related genes and highlighted different loci between the old and new analyses (Supplementary Table **6**)  Table S6
Genes (14): ANKRD16 B4GALNT3 FANCL GALK1 KCNK1 MKRN2 MTG2 NAXD PIERCE1 RPRD2 SH2B2 SYNM TMEM165 TRPS1

Column: 41597_2022_1681_MOESM6_ESM.xlsx-New_analysis_amplification_peak-Unnamed_11
Caption: related genes and highlighted different loci between the old and new analyses (Supplementary Table **6**)  Table S6
Genes (13): CA14 CAMSAP1 CARS2 CLDN15 COL14A1 GRB2 IQSEC3 LGALS8 LSM14B PAPOLG RASL11B TASOR2 TMEM40

Column: 41597_2022_1681_MOESM6_ESM.xlsx-New_analysis_amplification_peak-Unnamed_12
Caption: related genes and highlighted different loci between the old and new analyses (Supplementary Table **6**)  Table S6
Genes (10): APH1A EIF3H FAM161A FIS1 GRIN2C HDAC11 LINS1 MTR SFMBT2 SRD5A3

Column: 41597_2022_1681_MOESM6_ESM.xlsx-New_analysis_amplification_peak-Unnamed_13
Caption: related genes and highlighted different loci between the old and new analyses (Supplementary Table **6**)  Table S6
Genes (11): ALKBH4 COLEC10 FIP1L1 GLT6D1 H3-3B ITIH5 MCTP2 MRPS21 NID1 SANBR TSEN2

Column: 41597_2022_1681_MOESM6_ESM.xlsx-New_analysis_amplification_peak-Unnamed_14
Caption: related genes and highlighted different loci between the old and new analyses (Supplementary Table **6**)  Table S6
Genes (9): ADAMTSL4 IFT22 LCN9 LNX1 MRPL58 MTBP RGS7 SELENOS TAF3

Column: 41597_2022_1681_MOESM6_ESM.xlsx-New_analysis_amplification_peak-Unnamed_15
Caption: related genes and highlighted different loci between the old and new analyses (Supplementary Table **6**)  Table S6
Genes (9): COMMD1 FBH1 GOLPH3L ITGB4 MRPL13 PDCL2 PRKRIP1 RGMA RYR2

Column: 41597_2022_1681_MOESM6_ESM.xlsx-New_analysis_amplification_peak-Unnamed_16
Caption: related genes and highlighted different loci between the old and new analyses (Supplementary Table **6**)  Table S6
Genes (10): C1orf54 DEPTOR LGALS3BP ORAI2 PUS10 RBM17 SCFD2 SOHLH1 TARBP1 TTC23

Column: 41597_2022_1681_MOESM6_ESM.xlsx-New_analysis_amplification_peak-Unnamed_17
Caption: related genes and highlighted different loci between the old and new analyses (Supplementary Table **6**)  Table S6
Genes (9): DSCC1 GSX2 LLGL2 LRRK1 MKRN2OS TARS2 TBCE TMEM17 TRIM56

Column: 41597_2022_1681_MOESM6_ESM.xlsx-New_analysis_amplification_peak-Unnamed_19
Caption: related genes and highlighted different loci between the old and new analyses (Supplementary Table **6**)  Table S6
Genes (7): ARRDC4 COL26A1 DEMA1 HORMAD1 MED30 PRPSAP1 TSNAX

Column: 41597_2022_1681_MOESM6_ESM.xlsx-New_analysis_deletion_peak-genes_in_wide_peak
Caption: related genes and highlighted different loci between the old and new analyses (Supplementary Table **6**)  Table S6
Genes (39): ABR ACAT2 ACTB ACY1 ADAM8 ADGRB2 ADM APBA2 APRT ASIC1 ASIC2 ATP5F1D ATP5ME BIN1 CASP9 CCKAR CD7 CDH7 CDKN1B CDKN2A CSNK2A1 CYC1 DAD1 EGR3 F11 FOXF2 GRK3 HTR2B JMJD7-PLA2G4B LAMA5 NOTCH1 OPCML PTEN RCBTB2 SCARB1 SPATA31A7 TRIM23 TUBA3C ZP3

Column: 41597_2022_1681_MOESM6_ESM.xlsx-New_analysis_deletion_peak-Unnamed_3
Caption: related genes and highlighted different loci between the old and new analyses (Supplementary Table **6**)  Table S6
Genes (38): ACVR1B ADSL ALAS1 ALDOC AOC1 AP2A2 ATAD1 CBFA2T3 CDKN2B CIRBP COL16A1 CPB2 CREBL2 CRK CSNK1D CYB5A CYP2E1 DHX15 EEF1D EIF2B1 FAT1 FKBP1A FOXC1 GABRA5 GAK GATB GNA12 HTR1A IGF2R IGSF9B MAPKBP1 OR4E1 POMZP3 PSMD1 RPS21 SORBS3 TNFRSF8 ZNG1E

Column: 41597_2022_1681_MOESM6_ESM.xlsx-New_analysis_deletion_peak-Unnamed_4
Caption: related genes and highlighted different loci between the old and new analyses (Supplementary Table **6**)  Table S6
Genes (35): ABHD4 ACVRL1 ADRM1 AMT AP1B1 APBB1 BIN3 BLMH CD180 CDK5 CLCN6 DPH1 ECHS1 EHD4 ELF1 FAM174C FASN FRG1 GABRB3 GALNS GALR1 GMDS GPER1 GPR19 GPR55 GPT LPA MYL5 NCAPD3 PDYN PEF1 RBPJ RPS3A STX2 UPK3B

Column: 41597_2022_1681_MOESM6_ESM.xlsx-New_analysis_deletion_peak-Unnamed_5
Caption: related genes and highlighted different loci between the old and new analyses (Supplementary Table **6**)  Table S6
Genes (35): ACAD8 ADCY6 APEH ATF4 CAB39 CCAR2 CLCNKA CPD DMRTA1 DPP6 DTX2 ESD GABRG3 GRINA GTF2H3 HIC1 ICA1 INPP5A IRF4 KLKB1 KLLN MANSC1 MAS1 MBP MIDN PCDH7 PDE6B PIEZO1 PIK3R1 RHOG SFRP2 SLCO4A1 SOX12 SPTBN5 UTS2R

Column: 41597_2022_1681_MOESM6_ESM.xlsx-New_analysis_deletion_peak-Unnamed_6
Caption: related genes and highlighted different loci between the old and new analyses (Supplementary Table **6**)  Table S6
Genes (31): AMHR2 ARF4 ARMC9 ART1 B3GAT1 CABLES2 CLCNKB CRYBA1 CRYBA4 CWC27 DUSP16 EN2 EXOC2 FOXO1 GPS1 HSF1 LFNG MAP3K4 MMP17 MNT MTNR1A NFATC1 OCA2 PDLIM2 PLA2G4E QDPR TCF15 TLR2 TRAPPC2L UTF1 ZNF141

Column: 41597_2022_1681_MOESM6_ESM.xlsx-New_analysis_deletion_peak-Unnamed_7
Caption: related genes and highlighted different loci between the old and new analyses (Supplementary Table **6**)  Table S6
Genes (30): ADAMTS6 AQP2 ASCL2 BORCS5 CBARP CDT1 CORT CRYBB1 DUSP22 EVI2A EZH2 FOXK2 GTF2F2 HERC2 ITM2C MYO1C NUDT1 PCGF3 PLA2G4D PLG PSMF1 RAN RHOA SOD3 SPATA31A6 THYN1 TLR3 TONSL TUBGCP2 ZNF236

Column: 41597_2022_1681_MOESM6_ESM.xlsx-New_analysis_deletion_peak-Unnamed_8
Caption: related genes and highlighted different loci between the old and new analyses (Supplementary Table **6**)  Table S6
Genes (28): AQP5 C8orf58 CARS1 CPLX1 CTDP1 DFFA EVI2B FOXQ1 GATA5 GBX1 GOLGA8G HTR2A JAM3 JMJD7 LDB2 OR1D2 PDGFA PLEC PPWD1 RAC3 RNF166 SFSWAP SLC22A1 SNPH SORBS2 SPATA3 TMEM131L VENTX

Column: 41597_2022_1681_MOESM6_ESM.xlsx-New_analysis_deletion_peak-Unnamed_9
Caption: related genes and highlighted different loci between the old and new analyses (Supplementary Table **6**)  Table S6
Genes (26): AQP6 CACNA1D CALY CCKBR CSF2RB EPHA2 FAM149A FLOT2 GFUS GLB1L2 HUS1B LCP1 MNX1 OR3A1 PIGG PLA2G4B PMS2 RBBP8NL RFNG SGTB SIRPB1 SLC22A3 SLIT2 SOCS6 TRIM2 UBC

Column: 41597_2022_1681_MOESM6_ESM.xlsx-New_analysis_deletion_peak-Unnamed_10
Caption: related genes and highlighted different loci between the old and new analyses (Supplementary Table **6**)  Table S6
Genes (23): ARF3 ARFIP1 CD81 CDK2AP1 CFAP46 CSNK1E CTU2 DGAT1 ERBIN HTR5A LGALS9 MTOR OR3A2 PRKAR1B RBCK1 SECTM1 SLC22A2 SLC25A20 SLC34A2 SMAD9 VPS26B ZFP42 ZNF516

Column: 41597_2022_1681_MOESM6_ESM.xlsx-New_analysis_deletion_peak-Unnamed_11
Caption: related genes and highlighted different loci between the old and new analyses (Supplementary Table **6**)  Table S6
Genes (24): ATF1 C2orf72 CAMP CD151 EWSR1 GLB1L3 GPAA1 INSIG1 LIG3 LRRC27 MFAP2 NLN PABPN1L PAFAH1B1 PPARGC1A RAC1 RB1 SDCBP2 SLC49A3 SOD2 TBCD TRIML2 TSHZ1 ULK1

Column: 41597_2022_1681_MOESM6_ESM.xlsx-New_analysis_deletion_peak-Unnamed_12
Caption: related genes and highlighted different loci between the old and new analyses (Supplementary Table **6**)  Table S6
Genes (24): ADGRA1 ANGPT4 ATP5MC2 CD226 CDKN1C CENPK CISH CYP4V2 DENR FBXW7 FOXH1 GOLGA8M H1-0 KCNH2 MTHFR MYO1D RFXAP RPA3 SEL1L3 SERPINF1 SLC16A3 SPATA19 TCP1 ZNF595

Column: 41597_2022_1681_MOESM6_ESM.xlsx-New_analysis_deletion_peak-Unnamed_13
Caption: related genes and highlighted different loci between the old and new analyses (Supplementary Table **6**)  Table S6
Genes (23): CACNB3 COL7A1 DYNLT1 FAM184B FSCN1 GOLGA6L7 HCAR3 HMOX1 IGSF9B MND1 NF1 NKX6-2 NOS3 NPPA PITPNA RAB40B RECQL4 TMEM74B TPP1 TPT1 TRAPPC13 TXNL4A ZNF721

Column: 41597_2022_1681_MOESM6_ESM.xlsx-New_analysis_deletion_peak-Unnamed_14
Caption: related genes and highlighted different loci between the old and new analyses (Supplementary Table **6**)  Table S6
Genes (22): ADNP2 CCNT1 CNGA4 DAG1 EZR FHDC1 GOLGA8F HIP1R IL2RB KNDC1 LRRC14 NARF NOS2 NPPB PTPRN2 SERPINF2 SIRPG SREK1 TRPC4 ZCCHC4 ZNF12 ZNF718

Column: 41597_2022_1681_MOESM6_ESM.xlsx-New_analysis_deletion_peak-Unnamed_15
Caption: related genes and highlighted different loci between the old and new analyses (Supplementary Table **6**)  Table S6
Genes (21): AIMP2 ANAPC4 COL2A1 CTSD DCXR DNASE1L3 KCNJ4 MTG1 NSFL1C OMG PAX7 PIWIL1 RARRES2 RNF180 RPA1 RTTN SH3D19 SYNJ2 TNFSF11 TRIML1 ZNF623

Column: 41597_2022_1681_MOESM6_ESM.xlsx-New_analysis_deletion_peak-Unnamed_16
Caption: related genes and highlighted different loci between the old and new analyses (Supplementary Table **6**)  Table S6
Genes (21): DOCK3 DRD4 EIF4B KCNG2 LAP3 LGALS1 MAFK NCOR2 PEX14 PSMD11 PUF60 RHEB SREK1IP1 SUCLA2 SYCE1 TIGD4 TRIB3 WDR45B WTAP YWHAE ZNF732

Column: 41597_2022_1681_MOESM6_ESM.xlsx-New_analysis_deletion_peak-Unnamed_17
Caption: related genes and highlighted different loci between the old and new analyses (Supplementary Table **6**)  Table S6
Genes (20): BOP1 CELA1 DUS1L DUSP7 DUSP8 FRG2 KNTC1 LGALS2 MAD1L1 MAST4 MRPL18 NRSN2 OR1A1 PGD PRAP1 RAD51D SALL3 SEPSECS TMEM154 TSC22D1

Column: 41597_2022_1681_MOESM6_ESM.xlsx-New_analysis_deletion_peak-Unnamed_18
Caption: related genes and highlighted different loci between the old and new analyses (Supplementary Table **6**)  Table S6
Genes (19): CCNA1 CDH19 CELSR3 DCAF16 DEFB126 EIF3B FN3K GPD1 HBB LIF MPHOSPH9 OR1D5 PIK3CD RGS7BP RNF175 RPL23A SCRIB SNX9 ZNF511

Column: 41597_2022_1681_MOESM6_ESM.xlsx-New_analysis_deletion_peak-Unnamed_19
Caption: related genes and highlighted different loci between the old and new analyses (Supplementary Table **6**)  Table S6
Genes (18): AGPAT4 CCL1 CYBC1 CYTH3 DUX4 FAM110A FBXL6 FHIT ITM2B LGI2 LIMK2 NCKAP1L OR1G1 PLOD1 PRSS48 SHISAL2B TIMM21 TMED2

Column: 41597_2022_1681_MOESM6_ESM.xlsx-New_analysis_deletion_peak-Unnamed_20
Caption: related genes and highlighted different loci between the old and new analyses (Supplementary Table **6**)  Table S6
Genes (18): AP5Z1 CCL2 DOC2B EXOSC10 FHIP1A FLNB FN3KRP HBD MB MTRF1 NR4A1 OPLAH PWWP2B SNRNP35 TBC1D19 TMX3 TULP4 ZCCHC3

Column: 41597_2022_1681_MOESM6_ESM.xlsx-New_analysis_deletion_peak-Unnamed_21
Caption: related genes and highlighted different loci between the old and new analyses (Supplementary Table **6**)  Table S6
Genes (18): ARID1B CCL7 CPSF1 FZD10 GNAI2 HBE1 HNRNPA1 KDELR2 LPAR6 MCM5 OGFOD3 PAOX PI4K2B SCARF1 SCRT2 SHH ZNF407 ZNG1F

Column: 41597_2022_1681_MOESM6_ESM.xlsx-New_analysis_deletion_peak-Unnamed_22
Caption: related genes and highlighted different loci between the old and new analyses (Supplementary Table **6**)  Table S6
Genes (19): ABCB9 ADAP1 CCL8 CNDP2 DDI2 FUOM GNAT1 HBG1 HOXC4 MFNG RPH3AL SLC25A15 SLC4A2 SLC52A3 SPATA31A1 STIM2 TMEM181 ZFTRAF1 ZNF750

Column: 41597_2022_1681_MOESM6_ESM.xlsx-New_analysis_deletion_peak-Unnamed_23
Caption: related genes and highlighted different loci between the old and new analyses (Supplementary Table **6**)  Table S6
Genes (19): CCDC102B CCL11 FOXD4L6 GBA3 GPX1 HBG2 HOXC5 IQCE LHFPL6 MGAT3 QTGAL RIMBP2 SDHB SGSM2 SMARCD3 STK32C TBC1D20 VPS28 ZDHHC14

Column: 41597_2022_1681_MOESM6_ESM.xlsx-New_analysis_deletion_peak-Unnamed_24
Caption: related genes and highlighted different loci between the old and new analyses (Supplementary Table **6**)  Table S6
Genes (16): ATP6V0A2 CCL13 CENPX GRM2 HGH1 HOXC6 HPX MN1 MRPS31 NCAPG PRPF8 RBFA SIRPD SRM SUN1 VIPR2

Column: 41597_2022_1681_MOESM6_ESM.xlsx-New_analysis_deletion_peak-Unnamed_25
Caption: related genes and highlighted different loci between the old and new analyses (Supplementary Table **6**)  Table S6
Genes (17): C20orf96 EXOSC4 HCAR1 HOXC8 HRAS HYAL1 LRRC45 MED28 MPST POSTN RAP1GAP2 SDF2 SLC66A2 SPATA31A5 TNFRSF1B WIPI2 XRCC2

Column: 41597_2022_1681_MOESM6_ESM.xlsx-New_analysis_deletion_peak-Unnamed_26
Caption: related genes and highlighted different loci between the old and new analyses (Supplementary Table **6**)  Table S6
Genes (18): CCDC57 CLUH CNTNAP3B FRG2B GALNT9 HOXC9 IGF2 IMPDH2 INTS1 KCNIP4 MYH9 NETO1 RSPH3 SLC39A4 SRXN1 WBP4 ZBTB17 ZNF212

Column: 41597_2022_1681_MOESM6_ESM.xlsx-New_analysis_deletion_peak-Unnamed_27
Caption: related genes and highlighted different loci between the old and new analyses (Supplementary Table **6**)  Table S6
Genes (17): AKAP11 ARL6IP4 CCDC149 DEFB127 EIF2AK1 FNDC1 HEXD HOXC10 ILK ITIH1 NCF4 PARD6G PRDM2 PYCR3 SMG6 SPRN ZNF282

Column: 41597_2022_1681_MOESM6_ESM.xlsx-New_analysis_deletion_peak-Unnamed_28
Caption: related genes and highlighted different loci between the old and new analyses (Supplementary Table **6**)  Table S6
Genes (17): ALDH4A1 CNDP1 CUL1 DEFB129 DRG1 EXOSC8 HOXC11 INS ITIH3 METRNL OR1A2 PACRGL SBNO1 SERAC1 SLC52A2 SLC6A4 SNX8

Column: 41597_2022_1681_MOESM6_ESM.xlsx-New_analysis_deletion_peak-Unnamed_29
Caption: related genes and highlighted different loci between the old and new analyses (Supplementary Table **6**)  Table S6
Genes (17): ADGRA3 ASIC3 DHRS3 DSEL GSDMD HOXC12 IRF7 ITIH4 MRM2 NEFH PITPNM2 SCART1 SIRPA SUPT6H SYTL3 TIMM22 VWA8

Column: 41597_2022_1681_MOESM6_ESM.xlsx-New_analysis_deletion_peak-Unnamed_30
Caption: related genes and highlighted different loci between the old and new analyses (Supplementary Table **6**)  Table S6
Genes (17): ARHGAP39 CROCC DEFB125 DIPK1C EP400 GEMIN4 HOXC13 KCNQ1 LAMB2 LCORL NF2 NXPH1 PDIA4 TAGAP TEX19 TNFAIP1 ZC3H13

Column: 41597_2022_1681_MOESM6_ESM.xlsx-New_analysis_deletion_peak-Unnamed_31
Caption: related genes and highlighted different loci between the old and new analyses (Supplementary Table **6**)  Table S6
Genes (16): CBLN2 DEFB128 DHX37 DUX4 GET4 GLOD4 IGFBP6 LMO1 MFN2 MST1 OSM PNLDC1 SHARPIN SPART UBE3C VTN

Column: 41597_2022_1681_MOESM6_ESM.xlsx-New_analysis_deletion_peak-Unnamed_32
Caption: related genes and highlighted different loci between the old and new analyses (Supplementary Table **6**)  Table S6
Genes (14): ANGPTL7 CCZ1 DDX55 DNAJB6 EPPK1 FBXO15 INPP5K ITGA5 LRCH1 LSP1 MST1R PDGFB SIRPB2 ZNF207

Column: 41597_2022_1681_MOESM6_ESM.xlsx-New_analysis_deletion_peak-Unnamed_33
Caption: related genes and highlighted different loci between the old and new analyses (Supplementary Table **6**)  Table S6
Genes (15): AACS ABCF2 FOXN1 GTF2H5 ITGB7 MIOS MRM3 MUC2 NUFIP1 PDHB POLR2F RSPO4 SCRT1 SMIM20 UBE4B

Column: 41597_2022_1681_MOESM6_ESM.xlsx-New_analysis_deletion_peak-Unnamed_34
Caption: related genes and highlighted different loci between the old and new analyses (Supplementary Table **6**)  Table S6
Genes (14): DEFB132 DOK6 FASTK KRT1 KSR1 MAD2L2 MAF1 MUC5AC NOC4L PFKFB4 PVALB RGCC RNF216 VPS53

Column: 41597_2022_1681_MOESM6_ESM.xlsx-New_analysis_deletion_peak-Unnamed_35
Caption: related genes and highlighted different loci between the old and new analyses (Supplementary Table **6**)  Table S6
Genes (14): ABCB8 C20orf202 CDK5R1 CLRN2 KRT2 MED4 MUC6 OGFOD2 PARP10 PDPN PLXNB1 RAC2 TSR1 ZNF853

Column: 41597_2022_1681_MOESM6_ESM.xlsx-New_analysis_deletion_peak-Unnamed_36
Caption: related genes and highlighted different loci between the old and new analyses (Supplementary Table **6**)  Table S6
Genes (15): CYP2W1 DNAJC15 KRT3 MASP2 NAP1L4 PAXIP1 PRKAR2A PTGR3 RAD21L1 RFPL1 SLC13A2 SRR TIGD5 TMEM242 VPS37B

Column: 41597_2022_1681_MOESM6_ESM.xlsx-New_analysis_deletion_peak-Unnamed_37
Caption: related genes and highlighted different loci between the old and new analyses (Supplementary Table **6**)  Table S6
Genes (11): ALG5 DNAAF5 KRT4 NUP98 NXN PPP1R16A PRKCD RPL3 SMIM21 TCTN2 UNC119

Column: 41597_2022_1681_MOESM6_ESM.xlsx-New_analysis_deletion_peak-Unnamed_38
Caption: related genes and highlighted different loci between the old and new analyses (Supplementary Table **6**)  Table S6
Genes (11): CCDC92 CNTNAP2 KIFC2 KRT5 METTL16 MYO18A PTPRG SLC5A1 SLC67A1 UFM1 ZDHHC4

Column: 41597_2022_1681_MOESM6_ESM.xlsx-New_analysis_deletion_peak-Unnamed_39
Caption: related genes and highlighted different loci between the old and new analyses (Supplementary Table **6**)  Table S6
Genes (10): CHST12 GIMAP2 GOSR1 KRT6A NAPRT PADI2 PUS1 SMTN SOHLH2 TLCD3A

Column: 41597_2022_1681_MOESM6_ESM.xlsx-New_analysis_deletion_peak-Unnamed_40
Caption: related genes and highlighted different loci between the old and new analyses (Supplementary Table **6**)  Table S6
Genes (13): ATP9B CCDC62 CTRC ENOX1 KRT6B POLR2L RADIL RILP RPL29 SLC33A2 SLC5A4 TRAF4 ZNF777

Column: 41597_2022_1681_MOESM6_ESM.xlsx-New_analysis_deletion_peak-Unnamed_41
Caption: related genes and highlighted different loci between the old and new analyses (Supplementary Table **6**)  Table S6
Genes (11): ADCK5 ATXN7 BLTP2 CLSTN1 KRT7 MTRFR NUDT15 PAPOLB PSMD13 SOX10 TMEM176B

Column: 41597_2022_1681_MOESM6_ESM.xlsx-New_analysis_deletion_peak-Unnamed_42
Caption: related genes and highlighted different loci between the old and new analyses (Supplementary Table **6**)  Table S6
Genes (12): C1GALT1 GPALPP1 KRT8 MAPK15 REPIN1 RNH1 SEMA3F SMYD4 SPAG5 SPEN SSTR3 TMEM132C

Column: 41597_2022_1681_MOESM6_ESM.xlsx-New_analysis_deletion_peak-Unnamed_43
Caption: related genes and highlighted different loci between the old and new analyses (Supplementary Table **6**)  Table S6
Genes (12): CCT6B FAM20C KIF1B KRT18 MRPL23 NEK4 OVCA2 PRKAG2 SUPT20H TCN2 TMEM132B ZNF707

Column: 41597_2022_1681_MOESM6_ESM.xlsx-New_analysis_deletion_peak-Unnamed_44
Caption: related genes and highlighted different loci between the old and new analyses (Supplementary Table **6**)  Table S6
Genes (10): COG6 KRT81 NUB1 PLEKHM2 RBAK RPL27A SARM1 SLC43A2 TCTA TIMP3

Column: 41597_2022_1681_MOESM6_ESM.xlsx-New_analysis_deletion_peak-Unnamed_45
Caption: related genes and highlighted different loci between the old and new analyses (Supplementary Table **6**)  Table S6
Genes (12): CHPF2 INTS15 KAZN KRT82 RPLP2 SACK1H SMIM2 SUZ12 TKT TMEM132D TST WDR81

Column: 41597_2022_1681_MOESM6_ESM.xlsx-New_analysis_deletion_peak-Unnamed_46
Caption: related genes and highlighted different loci between the old and new analyses (Supplementary Table **6**)  Table S6
Genes (12): DNAJC16 HSBP1L1 KRT83 MICALL2 NAA16 NCAPG2 NRBP2 RRM1 RTN4RL1 SLC15A4 TNNC1 XBP1

Column: 41597_2022_1681_MOESM6_ESM.xlsx-New_analysis_deletion_peak-Unnamed_47
Caption: related genes and highlighted different loci between the old and new analyses (Supplementary Table **6**)  Table S6
Genes (10): BRI3BP DYNC2I1 FBXL18 KRT84 RUBCNL SCT UBA7 UBR4 WDR97 YWHAH

Column: 41597_2022_1681_MOESM6_ESM.xlsx-New_analysis_deletion_peak-Unnamed_48
Caption: related genes and highlighted different loci between the old and new analyses (Supplementary Table **6**)  Table S6
Genes (13): ATP13A2 C18orf63 CATSPERQ GIMAP4 KRT85 PROSER1 RFLNA SMPD1 SYN3 TMEM98 TRARG1 TTYH3 USP4

Column: 41597_2022_1681_MOESM6_ESM.xlsx-New_analysis_deletion_peak-Unnamed_49
Caption: related genes and highlighted different loci between the old and new analyses (Supplementary Table **6**)  Table S6
Genes (12): COG3 GIMAP5 KRT86 PLA2G6 POLDIP2 RFLNB SPATC1 TARDBP TRIM21 UQCRC1 USP42 ZNF664

Column: 41597_2022_1681_MOESM6_ESM.xlsx-New_analysis_deletion_peak-Unnamed_50
Caption: related genes and highlighted different loci between the old and new analyses (Supplementary Table **6**)  Table S6
Genes (11): C8orf82 DENND2B GLT1D1 KBTBD7 LALBA LIAT1 PADI4 PSMG3 TMEM176A TPST2 WNT5A

Column: 41597_2022_1681_MOESM6_ESM.xlsx-New_analysis_deletion_peak-Unnamed_51
Caption: related genes and highlighted different loci between the old and new analyses (Supplementary Table **6**)  Table S6
Genes (11): ACTR3B CHLSN GALR3 IFRD2 KBTBD6 LRRC24 NFE2 RILPL2 STIM1 SZRD1 WSB1

Column: 41597_2022_1681_MOESM6_ESM.xlsx-New_analysis_deletion_peak-Unnamed_52
Caption: related genes and highlighted different loci between the old and new analyses (Supplementary Table **6**)  Table S6
Genes (11): CARD11 DNAH10 EPSTI1 ERAL1 ESYT2 FBXO2 MAPKAPK3 MROH6 NIPSNAP1 SLC11A2 TAF10

Column: 41597_2022_1681_MOESM6_ESM.xlsx-New_analysis_deletion_peak-Unnamed_53
Caption: related genes and highlighted different loci between the old and new analyses (Supplementary Table **6**)  Table S6
Genes (8): APOL1 FBXO6 PCBP2 SCX SEMA3B TALDO1 TNRC18 ZNF398

Column: 41597_2022_1681_MOESM6_ESM.xlsx-New_analysis_deletion_peak-Unnamed_54
Caption: related genes and highlighted different loci between the old and new analyses (Supplementary Table **6**)  Table S6
Genes (9): ADGRD1 CSNK1A1L FAM220A KMT2C OR1D4 PDE1B SLMAP TH THOC5

Column: 41597_2022_1681_MOESM6_ESM.xlsx-New_analysis_deletion_peak-Unnamed_55
Caption: related genes and highlighted different loci between the old and new analyses (Supplementary Table **6**)  Table S6
Genes (10): DDX51 EIF3D FAM216B GALNT11 MANF MROH1 PFDN5 SCGB1C2 TSPAN4 ZFAND2A

Column: 41597_2022_1681_MOESM6_ESM.xlsx-New_analysis_deletion_peak-Unnamed_56
Caption: related genes and highlighted different loci between the old and new analyses (Supplementary Table **6**)  Table S6
Genes (8): ACOX2 COX19 HCAR2 LACC1 LMBR1 MTMR3 PFKM TNNI2

Column: 41597_2022_1681_MOESM6_ESM.xlsx-New_analysis_deletion_peak-Unnamed_58
Caption: related genes and highlighted different loci between the old and new analyses (Supplementary Table **6**)  Table S6
Genes (8): BHLHA9 DGKH GIT1 HYAL3 IQANK1 NOM1 PPP1R1A SYNGR1
